Source: Rummagene, which extracts columns of genes from supplementary tables. Genes are given as human symbols even where the study used another organism, and not in the table's order.

Genes (5): BAG6, C6orf47, CLIC1, PRB3, GPANK1
Column: ijms-26-03656.nxml-Table_1-Unnamed_0

Paper: PMC12027306
